Gene lists read by software from the paper's tables and supplementary files (Rummagene). Names were converted to human gene symbols, whatever the organism studied; row order is not kept.

Genes (7): DHDDS, HBB, IMPDH1, KLHL7, RHO, RPE65, TYRP1
Column: ijms-25-11649.nxml-Table_1-Protein

Paper: PMC11546782
